Gene lists read by software from the paper's tables and supplementary files (Rummagene). Names were converted to human gene symbols, whatever the organism studied; row order is not kept.

Genes (7): WNT4 FST SOX9 FOXL2 ESR1 GATA4 CYP19A1
Column: 1477-7827-9-2.nxml--Predicted_Gene_Target
Caption: into the possible function of these miRNAs, TargetScan 5.1, Meta Mir:Target Inference, and miRGator [3**4**]  Selected miRNAs and their predicted gene targets according to TargetScan 5.1 [34] and Meta Mir:Target Inference (MAMI) [35]CYP19ESR1FOG2 (ZFPM2)FOXL2FSTGATA4SOX9WNT4

Paper: PMC3027096
